Paper: PMC11111499
Source: Rummagene, which extracts columns of genes from supplementary tables. Genes are given as human symbols even where the study used another organism, and not in the table's order.

Column: 10238_2024_Article_1364.nxml-Table_1-Genes
Genes (6): BAX, BCL2, FOXO4, GAPDH, TP53, TUG1
